Paper: PMC4863150
Gene lists read by software from the paper's tables and supplementary files (Rummagene). Names were converted to human gene symbols, whatever the organism studied; row order is not kept.

Column: srep25729.nxml--Name
Caption: in at least three of the four replicates selected (see Methods). As shown in **Table 1**  LC-MS/MS identification of proteins pulled-down with HCV CRERPSAACTBSUB1ENO1ARID3APNKPCNBPDAZPA1LIG3POLBXRCC1APEX1HMCESEIF3IEXOSC4FUBP3ALDOAGAPDHHLTFHNRNPABHNRNPA0HNRNPA1HNRNPA3HNRNPDLHNRNPMHNRNPUHNRNPA2B1HMGB1HMGB2IDH1TMPOLDHAPARP1DDX5PSMA1RBM3G3BP1G3BP2RPA3RPA2RPA1RBMS1RBM7MSI1MSI2SSBP1SFPQCCT8DTYMKPURBXRCC5XRCC6YTHDF1YTHDF2YTHDF3
Genes (54): DDX5, HNRNPA1, RBM7, GAPDH, CNBP, SSBP1, ENO1, EXOSC4, LDHA, RPA2, RBM3, PSMA1, HMGB1, TMPO, RPA1, YTHDF2, ACTB, DTYMK, MSI2, PNKP, EIF3I, HNRNPDL, HNRNPA3, G3BP2, YTHDF1, RBMS1, HNRNPM, IDH1, HMGB2, ALDOA, HLTF, PURB, YTHDF3, XRCC5, CCT8, MSI1, RPSA, HMCES, FUBP3, LIG3, XRCC6, SFPQ, SUB1, HNRNPAB, HNRNPA2B1, XRCC1, POLB, PARP1, APEX1, G3BP1, RPA3, ARID3A, HNRNPA0, HNRNPU
